Paper: PMC7551753
Source: Rummagene, which extracts columns of genes from supplementary tables. Genes are given as human symbols even where the study used another organism, and not in the table's order.

Column: healthcare-08-00295.nxml--No
Caption: records, we focused on the impact of PVs on the 24 diseases shown in **Table 1**  The 24 diseases focused on in this studyD1D2D3D4D5D6D7D8D9D10D11D12
Genes (7): ACKR2, CENPX, DIO2, DIO3, MAB21L3, UBA7, USE1
